Paper: PMC11167905 (part 1 of 2)
Gene lists read by software from the paper's tables and supplementary files (Rummagene). Names were converted to human gene symbols, whatever the organism studied; row order is not kept.

Column: 10194_2024_Article_1805.nxml-Table_2-Gene
Genes (17): CBFB, CDK4, CHD4, DDIT4, EP300, FXN, HMGCR, HVCN1, KCNK5, MRGPRE, NR1D1, PLXNB1, TGFB1, TGFB3, THRA, TLN1, TP53

Column: 10194_2024_Article_1805.nxml-Table_3-Gene
Genes (6): BRPF3, EPHA5, FGFRL1, HMGCR, NLGN2, TGFB3

Column: 10194_2024_Article_1805.nxml-Table_5-Target
Genes (6): CDK4, EP300, HMGCR, TGFB1, TGFB3, TP53

Column: 10194_2024_1805_MOESM1_ESM.xlsx-S4-Table_S4_The_instrumental_variants_for_significant_expressions_The_SNP_location_is_annotated_by_GRCh37; 10194_2024_1805_MOESM1_ESM.xlsx-S4-Unnamed_1; 10194_2024_1805_MOESM1_ESM.xlsx-S7-Table_S7_The_results_of_colocalization_analysis; 10194_2024_1805_MOESM1_ESM.xlsx-S7-Unnamed_1
Genes (32): BRPF3, CALCB, CBFB, CDK4, CHD4, CHRNB1, DDIT4, EP300, EPHA10, EPHA5, FGFRL1, FXN, HMGCR, HVCN1, KCNK5, LPAR5, LTB4R2, MICU1, MRGPRE, NLGN2, NR1D1, PLEKHH2, PLXNB1, SHBG, TGFB1, TGFB3, THRA, TLN1, TNFSF13, TP53, TUBG2, ULBP1

Column: 10194_2024_1805_MOESM1_ESM.xlsx-S6-Table_S6_MR_results_of_brain_eQTLs_and_migraine
Genes (1985): A1BG, AADAT, ABAT, ABCA1, ABCA13, ABCA2, ABCA3, ABCA4, ABCA7, ABCB6, ABCB8, ABCC1, ABCC11, ABCC2, ABCC3, ABCC4, ABCC5, ABCC6, ABCC8, ABCC9, ABCG2, ABHD12, ABL2, ACE, ACHE, ACKR1, ACKR2, ACKR5, ACLY, ACP1, ACP3, ACP5, ACP6, ACR, ACVR1B, ADA, ADA2, ADAM10, ADAM17, ADAM23, ADAM33, ADAM8, ADAMTS1, ADAMTS10, ADAMTS13, ADAMTS14, ADAMTS16, ADAMTS2, ADAMTS20, ADAMTS5, ADAMTS9, ADAMTSL1, ADAMTSL3, ADCY1, ADCYAP1R1, ADGRE2, ADGRE5, ADH1B, ADH1C, ADH5, ADH6, ADHFE1, ADK, ADORA2B, ADRA1A, ADRB1, ADRB2, AEBP1, AGA, AGGF1, AGPAT2, AGR2, AGRN, AGRP, AGT, AKR1B10, AKR1C1, AKR1C2, AKT1, AKT2, AKT3, ALCAM, ALDH1A1, ALDH1B1, ALDH1L1, ALDH1L2, ALDH2, ALDH4A1, ALDH5A1, ALDH6A1, ALDH7A1, ALDH9A1, ALOX12B, ALOX15B, ALOX5, ALOX5AP, ALPL, AMBN, AMH, AMPD1, AMY1B, AMY2B, ANG, ANGPT1, ANGPT4, ANGPTL1, ANGPTL2, ANGPTL4, ANGPTL7, ANXA1, ANXA2, AOAH, APAF1, APH1B, APLNR, APLP1, APOB, APOBEC3G, APOC1, APOC2, APOD, APOL1, AQP1, ARNT, ARSA, ARSI, ASIC3, ASIP, ATF1, ATG4B, ATIC, ATM, ATP12A, ATP1A4, ATP1B1, ATP1B2, ATP1B3, ATP2A3, ATP2C1, ATP2C2, ATP4A, ATP7B, ATRAID, AURKB, AURKC, AXL, AZGP1, AZIN1, AZIN2, BACE1, BAMBI, BCAN, BCAT1, BCHE, BCL2L10, BCL2L2, BDKRB2, BDNF, BGLAP, BHMT2, BICD1, BIRC2, BLK, BLM, BMP1, BMP2K, BMP4, BMP8B, BMPR1A, BMPR2, BOC, BOLA1, BOLA3, BPHL, BPIFB4, BPIFC, BPNT1, BRD3, BRPF3, BRSK2, BST1, BST2, BTD, BTNL8, C16orf89, C1QA, C1QB, C1QC, C1QL2, C1QTNF6, C1QTNF9B, C1R, C5AR1, C6orf120, C7, C8B, CA11, CA13, CA3, CA4, CA5A, CA6, CA8, CACNA1H, CACNA1I, CACNA1S, CACNB2, CACNB4, CACNG2, CACNG3, CACNG4, CACNG5, CACNG6, CADM3, CALCB, CALCR, CALR, CALU, CAMK1, CAMK2A, CAMK2B, CAMK2D, CAMK4, CAMKK1, CAMKK2, CAPN1, CAPN2, CAPZA1, CAPZA2, CARM1, CARTPT, CASP3, CASP6, CASP7, CASP8, CASP9, CASQ2, CASR, CAT, CBLIF, CBLN1, CBR1, CBR3, CCDC3, CCK, CCKBR, CCL13, CCL2, CCL24, CCL25, CCN2, CCN3, CCN4, CCN5, CCN6, CCNA2, CCNB2, CCND3, CCNE1, CCNE2, CCR8, CCRL2, CD109, CD151, CD164, CD177, CD1D, CD200, CD200R1, CD207, CD226, CD244, CD247, CD276, CD300A, CD300LF, CD300LG, CD302, CD320, CD33, CD36, CD37, CD38, CD4, CD40, CD46, CD5, CD52, CD53, CD55, CD58, CD59, CD6, CD70, CD72, CD80, CD81, CD82, CD83, CD8A, CD9, CD93, CDA, CDC25A, CDC25B, CDC42, CDC42BPA, CDC42BPG, CDC7, CDCP1, CDH1, CDH13, CDH3, CDK1, CDK10, CDK11A, CDK17, CDK18, CDK19, CDK3, CDK6, CDK7, CDK9, CDKL3, CDKL4, CDKN1A, CEL, CELA1, CELSR1, CELSR2, CER1, CES1, CES2, CETP, CFH, CFHR1, CFHR4, CFTR, CGB2, CGB5, CGREF1, CHGA, CHGB, CHI3L2, CHID1, CHIT1, CHL1, CHRD, CHRDL2, CHRFAM7A, CHRM5, CHRNA4, CHRNA5, CHRNB1, CHRNB2, CHRNB4, CHRND, CHRNE, CHST10, CHST12, CHST2, CHST3, CHST6, CHST8, CHST9, CHSY1, CHUK, CILP, CLCA2, CLCA4, CLCN2, CLCN3, CLCNKA, CLDN18, CLEC10A, CLEC11A, CLEC3A, CLEC3B, CLEC4C, CLEC4M, CLK1, CLK4, CLPS, CLUL1, CMKLR1, CNDP1, CNGA1, CNGA3, CNGB1, CNR1, COCH, COL11A1, COL12A1, COL13A1, COL14A1, COL16A1, COL18A1, COL20A1, COL21A1, COL22A1, COL23A1, COL27A1, COL28A1, COL2A1, COL4A2, COL4A3, COL5A1, COL5A2, COL5A3, COL6A1, COL6A2, COL9A1, COL9A3, COMT, COPA, COQ8A, COQ8B, CORT, CP, CPA2, CPA4, CPAMD8, CPB1, CPE, CPQ, CPT1A, CPT1B, CPT2, CPXM1, CR1, CRB1, CRELD2, CRHR2, CRISP3, CRLF1, CRTAC1, CRTAP, CRY2, CSF2RB, CSH2, CSNK1E, CSNK1G1, CSNK1G3, CSPG5, CST3, CST6, CTBS, CTHRC1, CTRB2, CTSB, CTSC, CTSD, CTSF, CTSH, CTSS, CTSW, CTSZ, CXADR, CXCL11, CXCL14, CXCL16, CXCL5, CXCR5, CYB5D2, CYB5R3, CYP11A1, CYP1A1, CYP1B1, CYP20A1, CYP26A1, CYP26B1, CYP26C1, CYP2A6, CYP2A7, CYP2E1, CYP2J2, CYP2U1, CYP3A4, CYP3A43, CYP3A5, CYP46A1, CYP4A11, CYP4A22, CYP4B1, CYP4F12, CYP4F2, CYP4F3, CYP4F8, CYP4V2, CYP4X1, CYP4Z1, CYP51A1, CYP8B1, DAGLA, DAGLB, DAPK3, DCK, DCLK2, DCLK3, DCN, DCPS, DCT, DDC, DDO, DDOST, DEAF1, DEFA1, DEFA3, DEFA5, DEFA6, DEFB1, DEFB127, DERL1, DGCR6, DHCR7, DHFR, DHFR2, DHODH, DHRS1, DHRS12, DHRS13, DHRS3, DHRS4, DHRS4L2, DHRS7, DKK1, DKK3, DKKL1, DLD, DMBT1, DMKN, DMPK, DNAJA1, DNAJB11, DNASE1, DNASE1L3, DNMT3A, DNMT3B, DPEP1, DPP10, DPP4, DPP7, DPT, DPYD, DRAXIN, DRD1, DRD4, DRD5, DST, DSTYK, DUSP3, DUT, DYRK1A, EBI3, EBPL, ECE1, EDEM2, EDN3, EEF2K, EFEMP1, EFNA1, EGF, EGFR, EGLN1, EGLN3, EIF2AK1, EIF2AK3, EIF2AK4, EIF4A1, EIF4H, ELAVL1, EMID1, EMILIN2, ENAM, ENGASE, ENPP1, ENPP3, ENPP5, ENTPD6, EPHA1, EPHA10, EPHA3, EPHA4, EPHA5, EPHA7, EPHA8, EPHB2, EPHB4, EPHB6, EPHX1, EPHX2, EPOR, ERBB3, ERBIN, ERCC5, ERN1, ERP29, ERP44, ESR1, ESR2, ESRRB, EXTL2, EYS, F11, F11R, F2RL1, F3, F5, F7, FAAH, FABP1, FAM20C, FAM3C, FAP, FARS2, FAS, FASN, FAT1, FAT3, FBLN1, FBLN2, FBLN7, FBN1, FBN2, FBN3, FBP1, FCER2, FCGR1A, FCGR2A, FCGR2B, FCGR3A, FCGRT, FCN2, FCRL2, FCRL5, FCRL6, FDFT1, FER, FFAR1, FFAR4, FGF10, FGF17, FGF2, FGF20, FGF23, FGF5, FGF7, FGFBP1, FGFBP3, FGFR1, FGFR4, FGFRL1, FGL1, FGL2, FIBIN, FJX1, FKBP11, FKBP15, FKBP1A, FKBP1B, FKBP9, FKRP, FKTN, FLRT1, FLRT2, FLT3, FMO2, FMO3, FMO4, FMO5, FMOD, FNTA, FOLH1, FPR1, FPR2, FPR3, FREM1, FREM3, FRK, FRZB, FSHB, FSHR, FSTL4, FSTL5, FURIN, FXYD2, FYN, FZD10, FZD3, FZD4, FZD9, GABRA1, GABRA4, GABRA6, GABRB2, GABRB3, GABRG2, GABRP, GABRR1, GABRR2, GAK, GAL, GALC, GALK1, GALNS, GALNT1, GALR1, GANAB, GANC, GAPDH, GAS6, GBA1, GBA2, GCK, GCLC, GDF15, GDF6, GDF7, GDF9, GFM1, GFM2, GFOD2, GFPT1, GFRA3, GFRA4, GGCX, GGH, GGPS1, GGT5, GHR, GHRH, GIPR, GLB1, GLO1, GLP2R, GLRA3, GLRB, GMNN, GNAS, GNLY, GNPTG, GNRHR, GNS, GP1BA, GP1BB, GP5, GPC1, GPC2, GPC5, GPC6, GPD2, GPLD1, GPNMB, GPR12, GPR151, GPR153, GPR160, GPR161, GPR162, GPR176, GPR26, GPR27, GPR3, GPR35, GPR37, GPR52, GPR6, GPR61, GPR63, GPR65, GPR68, GPR75, GPR83, GPX1, GPX2, GPX3, GPX4, GPX7, GREM2, GRIK4, GRIN2A, GRK3, GRK4, GRK5, GRK7, GRM4, GRM6, GRM8, GRN, GRP, GSK3B, GSN, GSR, GSS, GSTA1, GSTA4, GSTCD, GSTM1, GSTM2, GSTM3, GSTM4, GSTO1, GSTO2, GSTP1, GSTT2B, GSTZ1, GUCY1A1, GUCY1B1, GUCY2C, GUCY2D, GYPC, GYPE, H1-0, H3-3A, H3C14, H3C15, H3C4, H4C11, H4C16, H4C3, H4C8, H6PD, HABP4, HAGH, HAPLN4, HASPIN, HBEGF, HCAR3, HCN3, HCRTR2, HDAC10, HDAC2, HDC, HDGF, HEPHL1, HFE, HGF, HGFAC, HHIP, HIF1A, HILPDA, HIPK1, HKDC1, HLA-B, HLCS, HMGCR, HMMR, HMOX1, HNF4A, HNF4G, HPGD, HPGDS, HPSE, HPSE2, HPX, HRAS, HRH1, HRH4, HS3ST1, HSD11B2, HSD17B1, HSD17B11, HSD17B14, HSD17B3, HSD17B7, HSP90AB1, HSP90B1, HSPA5, HSPD1, HSPH1, HTR1B, HTR1D, HTR1F, HTR2B, HTR3A, HTR3B, HTR3C, HTR4, HTR5A, HTRA1, HTRA3, HYAL1, HYAL3, IAPP, IARS1, IBSP, ICAM2, ICAM3, ICMT, ICOSLG, IFI30, IFNA21, IFNAR1, IFNAR2, IFNB1, IFNGR1, IFNGR2, IFNK, IFNL2, IFNW1, IGF2, IGFALS, IGFBP2, IGFBP4, IGFBP7, IGFL1, IHH, IK, IL10RA, IL10RB, IL11RA, IL12A, IL12RB1, IL15RA, IL17RB, IL17RC, IL18BP, IL18R1, IL1A, IL1R1, IL20RA, IL21R, IL23A, IL2RA, IL31RA, IL32, IL33, IL33R, IL34, IL36G, IL36R, IL37, IL4R, IL5, IL6ST, IL7, IMPA1, IMPDH1, IMPG1, IMPG2, INHA, INHBB, INS-IGF2, INSL3, INSL5, IRAK2, IRAK3, ISLR2, ITGA2, ITGA3, ITGA4, ITGA7, ITGA8, ITGA9, ITGAD, ITGAV, ITGB1, ITGB2, ITGB3, ITGB4, ITGB6, ITGB7, ITIH3, ITIH5, ITK, ITPR1, ITPR2, ITPR3, JAK3, JAM3, KARS1, KAT2B, KAZALD1, KBTBD11, KBTBD12, KBTBD7, KCNA1, KCNA10, KCNA5, KCNA6, KCNB2, KCNC1, KCNC4, KCNE1, KCNF1, KCNG3, KCNG4, KCNH5, KCNJ1, KCNJ10, KCNJ12, KCNJ14, KCNJ2, KCNJ3, KCNJ4, KCNJ5, KCNJ9, KCNK15, KCNK16, KCNK17, KCNK2, KCNK3, KCNK4, KCNK5, KCNN3, KCNN4, KCNQ2, KCNQ3, KCNS1, KCNS3, KCNT1, KCNT2, KCNV2, KDM1A, KDR, KDSR, KERA, KIF11, KISS1R, KITLG, KL, KLHL1, KLHL2, KLHL21, KLHL22, KLHL24, KLHL25, KLHL26, KLHL27, KLHL28, KLHL29, KLHL3, KLHL35, KLHL36, KLHL5, KLHL6, KLHL7, KLHL8, KLHL9, KLK10, KLK2, KLK5, KLK6, KLK7, KLK8, KLKB1, KLRC2, KLRD1, KLRK1, KMO, KNG1, KRT18, KRT19, KRT8, KYNU, L3MBTL1, LAMA1, LAMA5, LAMB3, LAMC2, LAMC3, LAMP1, LAP3, LARS1, LATS1, LATS2, LCN8, LCN9, LCT, LCTL, LEFTY1, LEFTY2, LEP, LEPR, LGALS1, LGALS3, LGALS7, LGALS7B, LGALS8, LGALS9, LGMN, LGR5, LGR6, LHCGR, LIFR, LIG1, LIMK1, LIMK2, LINGO1, LIPA, LIPC, LIPG, LIPI, LMAN1, LMCD1, LMTK1, LMTK2, LNPEP, LOXL2, LPA, LPAR1, LPAR3, LPL, LRIT2, LRP8, LRPAP1, LRRC17, LRRC4B, LRRK1, LRRK2, LRRN1, LSS, LTA4H, LTBP1, LTBP4, LTBR, LTF, LY6D, LY86, LY9, LYN, LYPD5, LYPD6, LYZ, LYZL4, MADCAM1, MAMDC2, MAN2B1, MANF, MAP2K1, MAP2K2, MAP2K3, MAP2K4, MAP2K5, MAP2K7, MAP3K1, MAP3K10, MAP3K11, MAP3K2, MAP3K4, MAP3K5, MAP3K6, MAP3K7, MAP3K9, MAP4K2, MAP4K3, MAP4K4, MAP4K5, MAPK11, MAPK12, MAPK13, MAPK14, MAPK15, MAPK4, MAPK8, MAPK9, MAPKAPK2, MAPKAPK5, MARK1, MARK3, MAS1, MASP1, MAST1, MAST3, MAT1A, MATK, MATN2, MATN3, MBNL1, MBTPS1, MC1R, MC2R, MC4R, MC5R, MCAM, MCHR1, MCHR2, MCOLN1, MCOLN2, MCOLN3, ME1, MELTF, MEPE, MERTK, METAP2, MFAP2, MFGE8, MFNG, MGAT4A, MGLL, MGMT, MGST1, MGST2, MGST3, MIA, MITF, MKNK1, MLYCD, MMP1, MMP11, MMP17, MMP21, MMP24, MMP25, MMP3, MMP7, MMRN1, MMRN2, MOK, MPI, MPZL3, MR1, MRC2, MRGPRE, MRGPRF, MRGPRX3, MSMP, MSR1, MTAP, MTCL2, MTOR, MTTP, MUC13, MUC15, MUC4, MUC5AC, MUC5B, MUC6, MUC7, MUCL1, MUSK, MYDGF, MYLK2, MYLK3, MYLK4, NAAA, NAALAD2, NAE1, NAGLU, NAMPT, NAT2, NAXE, NCAN, NCEH1, NDNF, NECTIN2, NECTIN3, NEK1, NEK10, NEK11, NEK2, NEK3, NEK4, NEK6, NEK7, NELL2, NFKBIA, NGFR, NID1, NID2, NISCH, NKTR, NLGN2, NLRP3, NMBR, NMU, NMUR1, NOD1, NOD2, NODAL, NOS1, NOS2, NOS3, NOTUM, NPC1, NPFFR1, NPFFR2, NPM1, NPNT, NPPA, NPSR1, NPTX2, NPY, NPY1R, NPY5R, NQO1, NQO2, NR1D2, NR1H2, NR1H3, NR1I2, NR2C2, NR5A2, NRG4, NRTN, NT5E, NTM, NTN1, NTN4, NTRK1, NTRK2, NTSR1, NTSR2, NUAK1, NUCB1, NUP210, NXPE1, OBP2A, OBP2B, OBSCN, OCLN, OGN, OLFM2, OLFM3, OLFM4, OLFML2A, OLFML3, OLR1, OMG, OPN1SW, OPN3, OPN4, OPN5, OPRK1, OPRL1, OPRM1, OR10A5, OR13J1, OR1A1, OR1C1, OR1D2, OR1J1, OR1J2, OR2T10, OR2T29, OR51C1, OR51E1, OR51E2, OR52M1, OSTN, OTOA, OTOG, OTOR, OTOS, OVGP1, OXER1, OXGR1, OXTR, P2RX1, P2RX2, P2RX4, P2RX5, P2RX6, P2RX7, P2RY1, P2RY12, P2RY2, P2RY6, P4HA1, P4HB, P4HTM, PADI1, PAK1, PAK2, PAMR1, PAOX, PAPPA2, PARP1, PARP2, PARP3, PARP4, PASK, PATE2, PCDH15, PCDHA2, PCK1, PCOLCE2, PCSK1, PCSK2, PCSK5, PCSK7, PCSK9, PCYOX1, PCYOX1L, PDCD1LG2, PDCD4, PDE1B, PDE1C, PDE2A, PDE3A, PDE3B, PDE4C, PDE5A, PDE6B, PDE6C, PDE6D, PDE7B, PDE9A, PDF, PDGFB, PDGFRA, PDGFRL, PDIA3, PDPK1, PDYN, PEAK1, PEBP4, PF4, PF4V1, PGA3, PGA4, PGD, PHOSPHO1, PI15, PI16, PIGK, PIGT, PIK3C2G, PIK3CD, PIK3CG, PIN1, PINK1, PIP4K2C, PIP5K1A, PKD2, PKD2L1, PKN1, PLA2G12A, PLA2G15, PLA2G2F, PLA2G4A, PLA2G4B, PLA2G5, PLA2R1, PLAA, PLAU, PLAUR, PLBD1, PLCG2, PLD1, PLD2, PLEK, PLG, PLGLB1, PLIN2, PLK2, PLOD1, PLSCR1, PLSCR3, PLTP, PLXNB1, PMP22, PNLIPRP1, PNMT, PNP, POGLUT1, POLE, POMC, PON1, PON3, POR, POSTN, PPARD, PPAT, PPIC, PPID, PPIE, PPIF, PPIG, PPIL1, PPIL2, PPIL3, PPIL6, PPOX, PPP3CA, PPP5C, PPT1, PPWD1, PRADC1, PRAP1, PRCP, PRELP, PRG4, PRIMA1, PRKAA2, PRKAB1, PRKCA, PRKCB, PRKCD, PRKCG, PRKCQ, PRKCSH, PRKD2, PRKD3, PRKG1, PRKG2, PRLHR, PRLR, PRMT3, PRNP, PROC, PROCR, PROK1, PROKR2, PROM1, PROS1, PRP4K, PRPF4, PRSS3, PRSS36, PSAP, PSCA, PSEN2, PSG1, PSMA2, PSMA4, PSMB5, PSMB6, PSMB7, PSMG3, PTAFR, PTGDR, PTGDR2, PTGER2, PTGER3, PTGES, PTGFR, PTGFRN, PTH1R, PTH2R, PTHLH, PTK2, PTK6, PTK7, PTN, PTPN1, PTPN12, PTPN13, PTPN2, PTPN7, PTPRA, PTPRF, PTPRJ, PTPRS, PTX3, PVR, PYGL, PYGM, QPCT, QRFPR, QSOX1, QSOX2, RAF1, RAMP3, RASGRP3, RB1, RBP4, REG3A, RELT, REN, RESP18, RET, REV3L, RGR, RGS12, RGS4, RHCE, RHD, RHO, RIOK1, RIOK3, RIPK1, RIPK2, RIPK3, RIPK4, RLN1, RNASE2, RNASE4, RNASE6, RNASEH1, RNASET2, RNLS, RNPEP, ROCK1, ROR2, RORA, ROS1, RPN1, RPS6KA2, RPS6KA4, RPS6KL1, RRH, RRM2B, RSPO1, RSPO2, RSPO3, RSPO4, RXFP1, RXFP2, RXRB, RXRG, RYR3, S100A12, S100A13, S100A8, S100A9, S100B, S1PR2, S1PR3, S1PR5, SBK1, SBK3, SCARB1, SCD5, SCG5, SCGB1D2, SCGB3A1, SCN1B, SCN2A, SCN2B, SCN3B, SCNN1D, SCP2, SCPEP1, SCRG1, SCT, SCTR, SCUBE1, SDC1, SDC4, SECTM1, SELENOP, SELL, SELP, SEMA3C, SEMA3D, SEMA3F, SEMA4D, SEMA7A, SENP6, SENP7, SERPINA1, SERPINA5, SERPINA6, SERPINB1, SERPINB10, SERPINB11, SERPINB2, SERPINB6, SERPINB8, SERPINB9, SERPINC1, SERPIND1, SERPINE1, SERPINE2, SERPINE3, SERPINF1, SERPINF2, SERPING1, SFRP1, SFRP2, SFRP5, SFTPA2, SFTPB, SFTPD, SGK1, SGK2, SGSH, SHBG, SHH, SHISA2, SIAE, SIDT2, SIGLEC10, SIGLEC11, SIGLEC12, SIGLEC6, SIGLEC7, SIGMAR1, SIRPA, SIRPB1, SIRPG, SIRT1, SIRT3, SLAMF8, SLC12A5, SLC12A6, SLC12A9, SLC13A3, SLC18A1, SLC18A2, SLC19A1, SLC1A1, SLC1A6, SLC1A7, SLC22A10, SLC22A13, SLC22A14, SLC22A3, SLC22A31, SLC22A5, SLC22A6, SLC22A9, SLC27A1, SLC27A4, SLC28A2, SLC29A1, SLC29A2, SLC29A3, SLC2A5, SLC40A1, SLC47A2, SLC4A3, SLC5A1, SLC5A3, SLC5A4, SLC5A6, SLC5A7, SLC5A9, SLC67A1, SLC6A15, SLC6A17, SLC6A5, SLC6A7, SLC7A7, SLC7A8, SLC9A3, SLCO1A2, SLCO1C1, SLCO2A1, SLCO2B1, SLIT1, SLIT2, SLIT3, SLPI, SMOC2, SMPD1, SMPDL3A, SMPDL3B, SNAP29, SNRK, SOAT2, SOD1, SOD3, SORD, SOST, SOSTDC1, SPARC, SPARCL1, SPEG, SPHK1, SPINK5, SPINT2, SPN, SPOCK1, SPOCK3, SPON2, SPX, SQLE, SRD5A1, SRD5A3, SREBF2, SRGN, SRM, SRPK1, SRPK2, SSTR1, SSTR2, SSTR4, SSTR5, ST3GAL1, ST3GAL4, ST6GAL1, STAT5B, STAT6, STEAP1, STIM2, STK17A, STK17B, STK24, STK32A, STK32B, STK32C, STK35, STK38L, STK39, STK4, STKLD1, STX1A, STYK1, SULF1, SULT1A1, SULT1A3, SULT1C2, SULT2B1, SULT4A1, SUMF1, SV2A, SV2B, SV2C, TAB1, TACR3, TAF1A, TAFA4, TAOK2, TAPBPL, TDO2, TDP1, TEC, TECTA, TEK, TESK1, TESK2, TEX14, TFPI, TFRC, TGFA, TGFB3, TGM1, TH, THBS2, THBS4, THNSL2, THPO, THRA, THSD1, THY1, TIE1, TIMP2, TIMP4, TINAG, TINAGL1, TK2, TLL1, TLL2, TLR1, TLR10, TLR2, TLR3, TLR4, TLR6, TM2D1, TM4SF1, TMEM25, TMEM9B, TMIGD3, TNFRSF10A, TNFRSF10D, TNFRSF11A, TNFRSF11B, TNFRSF12A, TNFRSF13C, TNFRSF14, TNFRSF17, TNFRSF19, TNFRSF25, TNFRSF4, TNFSF10, TNFSF13, TNFSF15, TNFSF4, TNK1, TNK2, TNKS, TNN, TNNC1, TNNI3K, TNNT2, TOP1, TOP1MT, TOP2B, TPBG, TPCN1, TPCN2, TPH2, TPMT, TPO, TPSAB1, TPSD1, TREM1, TRIB3, TRPA1, TRPC1, TRPC3, TRPM2, TRPM3, TRPM4, TRPM6, TRPM7, TRPV1, TRPV2, TRPV3, TRPV5, TRPV6, TSG101, TSPO, TSSK6, TTL, TTN, TUB, TUBA1A, TUBA1C, TUBA3D, TUBA8, TUBB1, TUBB2A, TUBB2B, TUBB4A, TUBB6, TUBG2, TUFT1, TULP2, TULP3, TWSG1, TXK, TXN, TXNRD1, TXNRD2, TXNRD3, TYK2, TYMP, UBA6, UCHL1, UCHL3, UCN3, UGGT1, UGT2B17, UGT2B4, UGT2B7, ULBP1, ULBP2, ULK2, UPK3A, UPP1, USP47, UTS2B, UTS2R, VAMP1, VAMP2, VAMP8, VASH1, VASN, VCAM1, VCL, VEGFB, VIM, VIP, VIPR1, VIPR2, VIT, VKORC1, VKORC1L1, VRK1, VSIG2, VSIR, VWA2, VWC2, VWF, WDR1, WDR5, WEE1, WFIKKN1, WFIKKN2, WNK2, WNT10B, WNT11, WNT16, WNT2, WNT2B, WNT3, WNT4, WNT5A, WNT5B, WNT7A, WNT7B, WNT8A, WNT8B, WT1, XBP1, XCL2, XYLT1, YES1, YWHAG, ZAP70, ZP3
